Paper: PMC11812457
Gene lists read by software from the paper's tables and supplementary files (Rummagene). Names were converted to human gene symbols, whatever the organism studied; row order is not kept.

Column: jmdh-18-651.nxml-Table_2-Antibody
Genes (10): CCR6, CCR7, CD19, CD38, CD4, CD8A, CXCR3, IL7R, PTPRC, SDC1

Column: jmdh-18-651.nxml-Table_3-Antibody
Genes (9): CD14, CD19, CD68, CD86, CEACAM8, IL3RA, MRC1, NCAM1, PTPRC

Column: jmdh-18-651.nxml-Table_4-Antibody
Genes (7): CD74, CD81, CEACAM8, ICAM1, IL7R, PTPRC, SELL
